Paper: PMC3982589
Gene lists read by software from the paper's tables and supplementary files (Rummagene). Names were converted to human gene symbols, whatever the organism studied; row order is not kept.

Column: v1.xml-Table_2-Gene_Symbol
Genes (62): ANK3, ANTXR1, AQP1, BCL2, BICC1, C12orf75, C1orf198, C7, CCDC146, CD24, CHST9, CLDN10, CLDN11, COL14A1, COL1A1, COL1A2, COL3A1, COL4A1, COL6A3, CXCL6, CYBRD1, DCDC2, DCN, DKK3, DPT, EFEMP1, EFEMP2, EHF, EPCAM, EPHA3, FBLN5, FBN1, FLRT2, FSTL1, FXYD2, GEM, GLS, GLT8D2, ID4, IGFBP7, ITGBL1, JAG1, LAMA2, LBH, LIMA1, LUM, MAP1B, MGP, MSRB3, NALCN, NEXN, PDGFD, PLCXD3, PNMA1, SOX4, SOX9, SRPX, STMN2, TAGLN, TAX1BP3, THBS2, VCAN
